Paper: PMC6272768
Gene lists read by software from the paper's tables and supplementary files (Rummagene). Names were converted to human gene symbols, whatever the organism studied; row order is not kept.

Column: molecules-20-06794.nxml--Gene
Caption: determined by qRT-PCR assay (Figure 2C). The primers for qRT-PCR assay are listed in **Table 1**  The sequences of the primers used for qRT–PCR analysisCOL1A1COL3A1MMP-1MMP-13TIMP1TIMP2CTGFTGF-β1IL-6IL-1TNF-aβ-actin
Genes (9): CCN2, COL1A1, COL3A1, IL1B, IL6, MMP13, TIMP1, TIMP2, TNF
